Paper: PMC12375796
Source: Rummagene, which extracts columns of genes from supplementary tables. Genes are given as human symbols even where the study used another organism, and not in the table's order.

Column: 41392_2025_Article_2325.nxml-Table_1-TAM_marker
Genes (11): CD163, CD274, CD40, CD44, CD80, CD86, FOLR2, MRC1, MSR1, TLR2, TLR4
